Paper: PMC9149560
Source: Rummagene, which extracts columns of genes from supplementary tables. Genes are given as human symbols even where the study used another organism, and not in the table's order.

Column: fpsyg-13-823682.nxml--Unnamed_0
Caption: each dimension, the discriminant validity of the questionnaire is excellent. The diagonal values in **Tables 5**  Discriminant validity analysis of SCL-90F1F2F3F4F5F6F7F8F9F10
Genes (8): ATP5PF, F10, F2, F3, F5, F7, F8, F9
